Paper: PMC6862467
Source: Rummagene, which extracts columns of genes from supplementary tables. Genes are given as human symbols even where the study used another organism, and not in the table's order.

Column: ijms-20-05312.nxml--Gene
Caption: SNCA (PARK1), Leucine rich repeat Kinase 2 (LRRK2/PARK8), and vacuolar protein sorting 35 (VPS35/PARK17) (**Table 1**)  Selected PD associated genes and their mitochondria, endo-lysosomal system, and α-synuclein pathology phenotypePARK1PARK2PARK6PARK7PARK8PARK9PARK15PARK17
Genes (6): FBXO7, VPS35, PINK1, PARK7, LRRK2, ATP13A2
